Paper: PMC8304276
Gene lists read by software from the paper's tables and supplementary files (Rummagene). Names were converted to human gene symbols, whatever the organism studied; row order is not kept.

Column: ijms-22-07297.nxml--Gene_s_of_Interest
Caption: A list of significant SNPs from the different studies is provided as **Table 2**  Review of significant SNPs in the different studiesNEGR1CSF3RWNT4KAZNTNRBRINP3CRB1RHOUETAA1MEIS1GREB1IL1ARND3FN1PDZRN3-CNTN3KLHDC8BIP6K1CCDC36LINC00620KLF3-TLR10CC2D2AKDRTACR3SCLT1ZNF366NUDT12PRIM2TFAP2DRUNX2/SUPT3HC2TRIM26ID4ESYHIVEP2CCDC170SYNE1ESR1MAP3K4C6orf1NFE2L3/HOXA10C7orf50DNAJB9GSDMCTHEM215-APTXACO1CDKN2B-AS1PTRDPTPRDTRIM32CUBNHNRNPA3P1LOC100130539VTI1AFSHBARL14EPTYRPARP11-CCND2KITLG-DUSP6VEZTPCDH17LMO7-KCTD12PARP1P2/RHOJNR2F2IGF-1RSLC35G6SKAP1CEP112ZNF536-TSHZ3LAMA5
Genes (52): GREB1, MEIS1, PRIM2, VEZT, VTI1A, ZNF366, IP6K1, CHLSN, TFAP2D, CEP112, SCLT1, TACR3, SMIM29, TRIM26, KDR, IL1A, DNAJB9, FSHB, TYR, SYNE1, CC2D2A, ETAA1, ARL14EP, WNT4, FN1, RND3, KAZN, MAP3K4, IHO1, NUDT12, CUBN, ACO1, HIVEP2, KLHDC8B, SLC35G6, TNR, CRB1, NR2F2, TRIM32, CCDC170, GSDMC, C2, ESR1, NEGR1, PTPRD, RHOU, LAMA5, CSF3R, ID4, PCDH17, SKAP1, BRINP3
